Paper: PMC5621629
Source: Rummagene, which extracts columns of genes from supplementary tables. Genes are given as human symbols even where the study used another organism, and not in the table's order.

Column: NIHMS73769-supplement-Supplementary_Table_6.xlsx-Supplementary_Table_6-Unnamed_5; NIHMS73769-supplement-Supplementary_Table_2.xlsx-Supplementary_Table_2-Unnamed_5; NIHMS73769-supplement-Supplementary_Table_5.xlsx-Supplementary_Table_5-Unnamed_5; NIHMS73769-supplement-Supplementary_Table_3.xlsx-Supplementary_Table_3-Unnamed_5
Caption: X chromosome that was significantly associated with eBMD in men only (Supplementary Fig. 4, **Supplementary Table 6**)
Genes (206): ABO, ABR, ACKR5, ACTRT2, AFF1, AHNAK, ANKFN1, AP1B1, AQP1, ARHGAP24, ARHGAP26, ARID1A, ATAD1, ATG7, ATXN7L1, AXIN1, AXIN2, B4GALNT3, BAHCC1, BARX1, BAZ1A, BCAS3, BMP2, BMP4, BMP5, BNC2, BTBD16, C11orf58, CACNA1C, CADM1, CCDC170, CD109, CD68, CDH6, CDK15, CMIP, CPED1, CRADD, CREB5, CRTC3, CSNK1G3, CTNNB1, CYP19A1, DAB2, DDN, DENND2B, DICER1, DLX5, DMP1, DNM3, DOCK9, DOT1L, EMP1, EN1, EPB41L2, EPDR1, ERC2, ERG, ESR1, EYA1, EYA2, EYA4, FADS2, FAM133B, FAM3C, FAM9B, FGFRL1, FMN2, FOSB, FRZB, FTO, FZD7, GFRAL, GPC6, HABP2, HDAC5, HHAT, HLA-A, HMGCLL1, HNRNPUL1, HOXA11, ICA1L, IDUA, IGFBP7, IGHMBP2, INPP5A, INSC, INSIG2, IRS2, IRX5, ITCH, ITGB2, JAG1, JAZF1, JHY, JUP, KCNE2, KCNMA1, KIAA2012, KLF12, KLF4, KLF6, KREMEN1, L3MBTL3, LEKR1, LRP4, LRP5, MARK3, MBL2, MEOX2, MEPE, MIMS1, MLPH, MMP14, MPDZ, MPP7, MRPL28, MS4A6A, MTOR, NAA38, NAV3, NCAM1, NDP, NFATC1, NGEF, NIBAN2, NTN1, OTUD4, PAPPA, PCNX3, PDE7B, PDGFC, PHF2, PHLDB1, PKD2L1, PKN2, PLEKHG4, PLPP1, PLPPR3, PLXDC2, PPP1CB, PRRX1, PRSS23, PTCH1, RAB11FIP4, RAB18, RARB, RASGRF2, RERE, RGS9, RHPN2, RMND1, RREB1, RSPO3, SBNO2, SEM1, SEMA3E, SEPTIN5, SEPTIN9, SF3A3, SFRP4, SLC1A3, SLC4A4, SLC8A1, SLX4IP, SMAD3, SMAD9, SMARCAD1, SMG6, SOST, SOX6, SPEN, SPTBN1, SSH2, STARD3NL, SUN2, SUPT3H, SUSD5, SYNE1, TANC1, TBX15, TBX3, TCF7L2, THADA, TLE3, TMEM135, TMEM18, TMEM92, TNFRSF11A, TNFRSF11B, TPCN2, TRPS1, UBE3D, USP3, USP31, WLS, WNT1, WNT16, WNT2B, WNT4, XBP1, XKR9, ZBTB40, ZNF638, ZNF800, ZNF827

Column: NIHMS73769-supplement-Supplementary_Table_8.xlsx-Supplementary_Table_8-Unnamed_14
Caption: the Variant Effect Predictor software30 to identify deleterious coding variation at genome-wide significant loci (**Supplementary Table 8**)
Genes (79): ACKR5, ACP2, ADCY6, AP5B1, ASB16, AXIN1, BARX1, BMP4, C11orf16, C9, CCDC170, CD109, CIMIP6, COA8, CPED1, CRTC3, CYP20A1, DDX23, EFCAB5, ELMO3, EPRS1, ERC2, EYA4, F2, FGFRL1, GFRAL, GPATCH1, HDAC5, HLA-A, HOXA13, HROB, IBSP, IDUA, INPP5A, INSC, IRS2, JAG1, JUP, L3MBTL3, LDLRAD2, LRP4, LRP5, MATCAP1, MMP14, MS4A6A, MYO1A, NBEAL1, NR1H3, PAPSS2, PGM3, PHF2, PKDCC, PLEKHG4, RERE, RHPN2, RMND1, RNF212, RREB1, RTN4, SFRP4, SIPA1, SMG6, SPEN, SSH2, SUPT3H, TANC1, TDRD12, THADA, TNFRSF11A, TNFSF11, TNKS, TPCN2, TREH, WLS, WNT16, XRCC3, ZBTB4, ZNF774, ZNF800

Column: NIHMS73769-supplement-Supplementary_Table_11.xlsx-Supplementary_Table_11-Unnamed_4
Caption: role in bone metabolism including BMP2, LRP5, EN1, RUNX2, JAG1, ESR1, COL21A1 and SOST (**Supplementary Table 11**)
Genes (235): ABO, ABR, AFF1, AHNAK, AKAP12, ALPL, AMBRA1, ANGPTL7, ANKRD13B, AP5B1, APCDD1, AQP1, ARHGAP1, ARID1A, ASB16, ATXN7L3, AXIN1, AXIN2, B4GALNT3, BARX1, BAZ1A, BCAS3, BDNF, BMP2, BMP4, BMP5, BMPR1A, BMPR2, BNC2, C4orf36, CACNA1C, CADM1, CAMSAP2, CAPN15, CARF, CBFB, CCDC97, CCNI, CD109, CD300LG, CDH6, CHD3, CKB, CLMN, COL21A1, CPED1, CREB3L1, CREB5, CRTC3, CSNK1G3, CTNNB1, CYP2S1, DAB2, DAG1, DDX17, DENND2B, DICER1, DLX6, DMP1, DOT1L, DST, EMID1, EMP1, EN1, EP300, EPB41L2, ERG, ESR1, EXOC3L1, EYA1, EYA2, EYA4, FAM167A, FBLIM1, FGFRL1, FHL3, FOSB, FOXL1, FRZB, FXR2, FZD7, GATA4, GJA1, GPC6, HDAC5, HHAT, HHIP, HLX, HMGA2, HMGCLL1, HNRNPUL1, HOXA10, HOXA11, HOXA13, HOXA3, HOXA5, HOXA6, HOXA7, HSCB, IDUA, INSC, IQGAP1, IRX5, ITPR2, JAG1, JHY, KANSL1, KDELR3, KDF1, KDM6B, KLC1, KLF3, KLF4, KLHDC8B, KMT2D, KREMEN1, L3MBTL3, LAMB2, LDLRAD4, LGR4, LRATD2, LRP4, LRP5, LRRC1, LSM12, LTBP3, MAP3K11, MAP4K5, MARK3, MEOX2, MEPE, MFHAS1, MICALL1, MLPH, MMP14, MOV10, MPDZ, NBEAL1, NCOA6, NFATC1, NIBAN2, NIN, NME4, NTN1, OVOL1, PACSIN3, PCGF3, PCNX3, PHF2, PHLDB1, PIEZO1, PKDCC, PKN2, PLEKHA7, PLEKHM1, PLPP1, PLXDC2, POLR2A, PPP1R3B, PRKAR2A, PRRX1, PRSS23, PTCH1, RAB11FIP3, RAPH1, RARB, RBM5, RELA, RERE, REST, RHOC, RHPN2, RNF227, RREB1, RSPO2, RSPO3, RUNX2, SALL1, SATB2, SAV1, SCNN1G, SCUBE2, SEMA3E, SEPTIN11, SEPTIN9, SFN, SFRP4, SMAD3, SMAD5, SMAD9, SMARCAD1, SMG6, SOST, SOX15, SOX4, SOX6, SOX7, SPEN, SPTBN1, SSPN, SUN2, TACC2, TANC1, TBX1, TBX15, TBX3, TCF7L2, TGFB1, TIAM2, TIPARP, TLE3, TNFRSF11B, TNKS, TOX3, TRPS1, TSPAN12, UBP1, UBTF, UVSSA, VGLL4, WDR6, WLS, WNT1, WNT16, WNT2B, WNT3, WNT4, WNT5B, ZBTB2, ZBTB39, ZBTB4, ZBTB40, ZFP36L2, ZNF827, ZNRF3

Column: NIHMS73769-supplement-Supplementary_Table_11.xlsx-Supplementary_Table_11-Unnamed_5; NIHMS73769-supplement-Supplementary_Table_14.xlsx-Supplementary_Table_14-Unnamed_1
Caption: role in bone metabolism including BMP2, LRP5, EN1, RUNX2, JAG1, ESR1, COL21A1 and SOST (**Supplementary Table 11**)
Genes (234): ABO, ABR, AFF1, AHNAK, AKAP12, ALPL, AMBRA1, ANGPTL7, ANKRD13B, AP5B1, APCDD1, AQP1, ARHGAP1, ARID1A, ASB16, ATXN7L3, AXIN1, AXIN2, B4GALNT3, BAHCC1, BARX1, BAZ1A, BCAS3, BDNF, BMP2, BMP4, BMP5, BMPR1A, BMPR2, BNC2, C4orf36, CACNA1C, CADM1, CAMSAP2, CAPN15, CARF, CBFB, CCDC97, CCNI, CD109, CD300LG, CDH6, CHD3, CKB, CLMN, COL21A1, CPED1, CREB3L1, CREB5, CRTC3, CSNK1G3, CTNNB1, CYP2S1, DAB2, DAG1, DDX17, DENND2B, DICER1, DLX6, DMP1, DOT1L, DST, EMID1, EMP1, EN1, EP300, EPB41L2, ERG, ESR1, EXOC3L1, EYA1, EYA2, EYA4, FAM167A, FBLIM1, FGFRL1, FHL3, FOSB, FOXL1, FRZB, FXR2, FZD7, GATA4, GJA1, GPC6, HDAC5, HHAT, HHIP, HLX, HMGA2, HMGCLL1, HNRNPUL1, HOXA10, HOXA11, HOXA13, HOXA3, HOXA5, HOXA6, HOXA7, HSCB, IDUA, INSC, IQGAP1, IRX5, ITPR2, JAG1, JHY, KANSL1, KDELR3, KDF1, KDM6B, KLC1, KLF3, KLF4, KLHDC8B, KREMEN1, L3MBTL3, LAMB2, LDLRAD4, LGR4, LRATD2, LRP4, LRP5, LRRC1, LSM12, LTBP3, MAP3K11, MAP4K5, MARK3, MEOX2, MEPE, MFHAS1, MICALL1, MLPH, MMP14, MOV10, MPDZ, NBEAL1, NCOA6, NFATC1, NIBAN2, NIN, NME4, NTN1, OVOL1, PACSIN3, PCGF3, PCNX3, PHF2, PHLDB1, PIEZO1, PKDCC, PKN2, PLEKHA7, PLEKHM1, PLPP1, PLXDC2, POLR2A, PPP1R3B, PRKAR2A, PRRX1, PRSS23, PTCH1, RAB11FIP3, RAPH1, RARB, RBM5, RELA, RERE, REST, RHOC, RHPN2, RREB1, RSPO2, RSPO3, RUNX2, SALL1, SATB2, SAV1, SCNN1G, SCUBE2, SEMA3E, SEPTIN11, SEPTIN9, SFN, SFRP4, SMAD3, SMAD5, SMAD9, SMARCAD1, SMG6, SOST, SOX15, SOX4, SOX6, SOX7, SPEN, SPTBN1, SSPN, SUN2, TACC2, TANC1, TBX1, TBX15, TBX3, TCF7L2, TGFB1, TIAM2, TIPARP, TLE3, TNFRSF11B, TNKS, TOX3, TRPS1, TSPAN12, UBP1, UBTF, UVSSA, VGLL4, WDR6, WLS, WNT1, WNT16, WNT2B, WNT3, WNT4, WNT5B, ZBTB2, ZBTB39, ZBTB4, ZBTB40, ZFP36L2, ZNF827, ZNRF3

Column: NIHMS73769-supplement-Supplementary_Table_11.xlsx-Supplementary_Table_11-Unnamed_11
Caption: role in bone metabolism including BMP2, LRP5, EN1, RUNX2, JAG1, ESR1, COL21A1 and SOST (**Supplementary Table 11**)
Genes (82): ABO, ABR, ACKR5, ANGPTL7, ANKRD13B, APCDD1, AQP1, ARID1A, B4GALNT3, BAHCC1, BAZ1A, BCAS3, BMPR1A, BNC2, CAMSAP2, CBFB, CD109, CDH6, CREB3L1, CSNK1G3, CTNNB1, DAB2, DDX17, DENND2B, DICER1, DOT1L, EYA2, FHL3, FOSB, FOXL1, FRZB, HHAT, HLX, IQGAP1, IRX5, JHY, KLC1, KLF3, KLF4, LDLRAD4, LRATD2, MEOX2, MLPH, MMP14, MPDZ, NCOA6, NFATC1, NIBAN2, NTN1, PCNX3, PHLDB1, PKN2, PLPP1, PRRX1, PTCH1, RARB, RBM5, RERE, REST, SATB2, SCNN1G, SEMA3E, SEPTIN9, SLC4A4, SMAD3, SMAD9, SMARCAD1, SMG6, SOX4, SPEN, TANC1, TBX1, TBX15, TBX3, TGFB1, TLE3, TNFRSF11B, TNKS, UBP1, VGLL4, WNT2B, ZFP36L2

Column: NIHMS73769-supplement-Supplementary_Table_10.xlsx-Supplementary_Table_10-Unnamed_4
Caption: to identify SNPs perturbing transcription factor activity, and cis-eQTL evidence in human osteoblasts 33 (**Supplementary Table 10**)
Genes (347): ABCB5, ABCG2, ABI1, ABR, ACYP2, ADAM8, ADAMTSL5, ADNP2, AGR3, AKAP12, ALPL, ALS2, ANKEF1, ANKK1, ANKRD26, ANKRD40, ANO3, APOE, ASB3, ASNS, ATE1, ATG7, ATMIN, ATP5F1B, ATP5ME, ATP5PO, ATP9B, BARX1, BAZ2B, BCL2L10, BECN1, BMP5, BMP6, BMPR2, BNIP3, BPNT1, BRWD1, BZW2, C1QC, C1QL2, C9, CA5A, CABP7, CADM1, CAGE1, CARF, CASP8, CATSPERT, CBX3, CBY1, CCDC66, CCR10, CD7, CDC20B, CDC42EP2, CDYL2, CEBPE, CELA3A, CEP76, CEP89, CES3, CFAP36, CFLAR, CHAC2, CKAP5, CLASRP, CLEC4F, CLIC5, CLYBL, CPLX1, CRTAM, CRYAB, CRYBA1, CSF1R, CSTF2T, CTBP1, CXCR2, CYP19A1, CYP2S1, DACT3, DAGLA, DBI, DCP1B, DDX17, DDX18, DDX5, DECR2, DGKB, DHDDS, DHX16, DKK1, DMP1, DMXL2, DNAJC15, DNAJC16, DNM3, DOP1A, DPEP2, DPP3, DST, EBPL, ECE1, EGFLAM, EIF1B, EIF3H, EIF4G3, ELF5, ELP1, EN1, ENPP2, EPHA8, EPRS1, EPSTI1, ERCC1, ESR1, ETS2, EXOC3L2, EZH1, F13A1, FADS1, FBP2, FBXL22, FGFRL1, FJX1, FLACC1, FOSB, FOXQ1, FZD7, G6PC1, GABPB2, GALNT4, GFRAL, GIPR, GLB1, GLCE, GNB5, GORAB, GPATCH1, GPC6, GPR31, GPR75, GRM8, GSC, GSK3A, HCRTR2, HDC, HEATR3, HEBP1, HERC5, HHAT, HIBADH, HLA-G, HMGCLL1, HOXA2, HOXA3, HOXA5, HOXA9, HSD17B3, ICA1L, IDUA, INSC, INSIG2, INTS2, IPO5, IRX5, KCNJ15, KIAA0408, KIAA2013, KIFAP3, KYAT3, LPCAT2, LRRC47, LY86, LYPLAL1, LYSMD2, LYZL1, MARCO, MARK3, MASTL, MBL2, MCEE, MCM8, MEOX2, MKKS, MKX, MLX, MMP14, MON1A, MPDZ, MS4A12, MTHFD1L, MTHFSD, MYC, MYCT1, MYO5C, NAALADL1, NBPF3, NCAM1, NCOA3, NCOA5, NEBL, NEUROD6, NF2, NFATC1, NGEF, NGLY1, NHLRC2, NLRP10, NME8, NOP58, NR5A2, OCM, OPRPN, OR8S1, OTUD4, OXER1, PALM, PAPPA, PCLAF, PDE1A, PDE6G, PFKP, PHLDA3, PHOSPHO1, PIGY, PKP1, POU2F2, PPIC, PPP4R3B, PRKCB, PRKG1, PRPF40B, PRRX2, PTPN13, PTTG1IP, RAB18, RAB3GAP2, RALGDS, RANBP3L, RANGRF, RASGRP2, REXO1, RILP, RIOK1, RMND1, RNF126, RNMT, RPL37A, RPL4, RRAD, RRAS2, RREB1, RTN2, SACK1B, SAMD3, SAMD9L, SAP18, SCGB1D1, SEMA3E, SERTAD4, SFTA2, SGTA, SH3BGR, SKAP2, SLBP, SLC12A5, SLC17A5, SLC2A5, SLC2A7, SLC6A11, SLC6A2, SMAD6, SMAD9, SMARCAL1, SMG6, SNAP25, SNX15, SNX20, SON, SOX6, SOX9, SPAG17, SPARCL1, SPATA20, SPATS1, SPINK2, SPP1, SPPL2A, SRP54, SSR1, SSR3, ST6GALNAC4, ST7L, STAT3, STAT5A, STEAP3, STK33, SUMO1, SUPT3H, SURF2, SYNE1, TAAR9, TAX1BP1, TBX5, TEX12, TEX2, THOC5, TLE3, TMEM106C, TMEM156, TMEM37, TMEM50B, TMPRSS4, TNRC6C, TOR1B, TPCN2, TRIM10, TRMT6, TRPC4AP, TRPM7, TRPS1, TTLL13, TUBA1A, TUBB, TUBG2, TXNDC2, TXNDC5, UBASH3B, UBE2N, UNC93A, UPK2, USH1C, USP50, UVSSA, VTI1A, VWA8, WFIKKN1, WNK1, WNT4, WNT5B, XBP1, ZDHHC18, ZDHHC20, ZNF169, ZNF438, ZNF574, ZNF774

Column: emss-73769.nxml--Unnamed_3
Caption: resulting from a simple fall (i.e. from standing height), were consistent with these findings (**Table 1**)  Genome-wide significant eBMD associated SNPs that show significant association with risk of fracture (P < 1.6 x 10-4)C.GENESLC8A1IDUARSPO3ESR1AQP1WNT16MBL2SOST
Genes (8): AQP1, ESR1, IDUA, MBL2, RSPO3, SLC8A1, SOST, WNT16

Column: NIHMS73769-supplement-Supplementary_Table_4.xlsx-Supplementary_Table_4-Unnamed_4
Caption: replicated all genome-wide significant loci identified in a previous GWAS of ultrasound heel eBMD12 (**Supplementary Table 4**)
Genes (77): ABCF2, ADAMTS18, ALDH7A1, ANAPC1, ARHGAP1, ATP6V1G1, AXIN1, C11orf58, CCDC170, CFAP97D1, CLDN14, COLEC10, CPED1, CPN1, CSRNP3, CTNNB1, DCDC1, DHH, DNM3, EN1, EPDR1, ESR1, FAM3C, FAM9B, FMN2, FTCDNL1, FUBP3, GALNT3, GLDN, GPATCH1, HDAC5, HROB, IDUA, JAG1, KCNMA1, KLHL42, LEKR1, LGR4, LINC02210-CRHR1, LRP5, MAPT, MARK3, MBL2, MECOM, MEF2C, MEPE, MIMS1, MPP7, NME8, PDXDC1, PKDCC, PPP6R3, PTCH1, PTX4, RAP1A, RHPN2, RIN3, RPS6KA5, RSPO3, SEM1, SMG6, SMOC1, SOST, SOX6, SP7, SPTBN1, STARD3NL, TMEM135, TMEM263, TNFRSF11A, TNFRSF11B, TNFSF11, USF3, WNT16, WNT4, XKR9, ZBTB40

Column: NIHMS73769-supplement-Supplementary_Table_2.xlsx-Supplementary_Table_2-Unnamed_26
Caption: Online Methods and jointly explained ~12% of the variance in eBMD (Supplementary Fig. 3, **Supplementary Table 2**)
Genes (49): ARHGAP1, AXIN1, C11orf58, CCDC170, CPED1, CPN1, CTNNB1, DHH, DNM3, EN1, EPDR1, ESR1, FAM3C, FAM9B, FMN2, FTCDNL1, FUBP3, GLDN, HDAC5, IDUA, JAG1, KCNMA1, LEKR1, LGR4, LRP5, MARK3, MBL2, MEPE, MIMS1, MPP7, NME8, PKDCC, PPP6R3, PTCH1, RAP1A, RHPN2, RSPO3, SEM1, SMG6, SOST, SOX6, SPTBN1, TMEM135, TNFRSF11A, TNFRSF11B, WNT16, WNT4, XKR9, ZBTB40
